Paper: PMC10027880
Gene lists read by software from the paper's tables and supplementary files (Rummagene). Names were converted to human gene symbols, whatever the organism studied; row order is not kept.

Column: 41598_2023_31754_MOESM4_ESM.xlsx-Sheet1-mRNA
Caption: In total, 2528 lncRNAs and **1**  Supplementary Information 4
Genes (21): TEAD4, FRMD6, DCHS2, LATS2, TEAD2, FAT2, FAT3, YAP1, FAT1, SAV1, DCHS1, TEAD1, MOB1B, STK3, MOB1A, NF2, TEAD3, FAT4, WWC1, MST1, LATS1
